Source: Rummagene, which extracts columns of genes from supplementary tables. Genes are given as human symbols even where the study used another organism, and not in the table's order.

Genes (31): ALDH1L1, RETREG1, FASN, LEP, GK, ADHFE1, CA3, PRKAG2, GCDH, UCP2, AACS, PFKFB1, LPL, ECHDC1, UBD, TKT, ACSS3, IRS2, KLF2, BDH1, SERPINE1, PPARD, ACAT1, FBP1, ACP5, PPARA, ALDH6A1, PRKAG3, ACADSB, SMPDL3A, PRG4
Column: 41598_2022_Article_6868.nxml--Gene_name
Caption: and LBF groups, of which 22 were upregulated and 40 were downregulated (Supplementary Fig. S**3**)  Potential key candidate proteins identified from the proteomeACAA2ACAT1ALDH6A1ACOX1PCCBMMUTIDH3AHMGCLCPT1ASDHDACSL4TRIM55PTGR2UBD

Genes (14): HMGCL, ACAT1, ALDH6A1, IDH3A, PTGR2, UBD, TRIM55, ACOX1, ACSL4, ACAA2, SDHD, PCCB, MMUT, CPT1A
Column: 41598_2022_Article_6868.nxml--Protein_name

Genes (68): TENT5C, HOXC11, NHERF1, KCNC1, TENT5B, NRCAM, SLC6A6, ABRA, PRKAG3, ENAH, PRRX1, IRS2, SLC7A5, ABHD2, MUC15, SLC25A33, KCNS3, NTMT2, PPP1R27, PRKAG2, EEIG1, KRT80, RORC, KIF3C, RPRM, ANKRD2, FBXO32, CYP4B1, PPARA, SMPDL3A, ATP1B2, ATP2B2, TRPM3, FZD10, SLC19A2, CYP4F2, STX3, RETREG1, SIM1, ST8SIA2, HBEGF, CCDC60, LMOD2, DDN, LEP, INSR, PFN2, DCLK1, RFLNA, GPRC6A, SRXN1, RNF41, GADL1, BDH1, XIRP1, FMO5, RLBP1, SDR16C5, GABARAPL1, STC2, HOOK2, KCNH2, SUSD1, GK, KLHL34, CSF3, ADAMTSL5, TMC7
Column: 41598_2022_6868_MOESM5_ESM.xlsx-Sheet1-Unnamed_1
Caption: groups, including 31 upregulated and 54 downregulated genes in HIMF (Fig. 3A, Supplementary Table **S4**)  Supplementary Table S4

Genes (12): UBD, BBX, TRIM55, SYNGR2, ACTR10, CACNG1, COL6A6, LMOD2, PDLIM1, PTGR2, MYL10, GPX3
Column: 41598_2022_6868_MOESM8_ESM.xlsx-Table_S7a-Unnamed_2
Caption: vs. LIMF groups, of which 4 were upregulated and 8 were downregulated (Supplementary Table **S7**)  Supplementary Table S7

Genes (162): IVD, PRKX, ALDH1L1, GASK1A, FAM131C, PPARD, HPGD, SELENOV, DBT, FAH, PRKAG3, ADAMTSL3, ACADSB, ZDHHC22, FAM110D, CTSL, ANGPTL1, SLC7A5, TST, PLCH1, SHMT1, PVR, PCDH9, UCP2, CBS, INHBB, APLN, GPC5, DLL3, GNMT, ADHFE1, ALDH6A1, HOXA9, RIPK4, CHST1, CTH, GJA5, CTPS1, GPR4, IGSF1, HSDL2, LPL, TDRD12, SMTNL2, KLHL29, SULT2A1, CSNK2A2IP, ACER2, PI15, PPP1R1A, PROM1, CA3, AACS, ULBP1, ADAMTSL1, ACSS3, TXLNB, ACAT1, PFKFB1, ACTN2, ISLR, ACTB, CDKN1C, ME1, GCDH, IGFBP5, CYBA, COL19A1, CELSR2, CAPN6, SLC12A5, SHB, PRG4, ANGPT2, SERPINE1, PHF7, METTL27, HOXA10, CCND1, ADAMTS1, IQCB1, TIPE1, DUOXA2, KRT80, SELP, LDHB, PHLDA2, ARMC12, GFRA1, TMEM71, SPACA1, MYO18B, CCN2, MEGF6, ODAD4, BCKDHB, LHCGR, ECHDC1, FNDC1, SLC22A16, SGCG, ACSS1, MAP3K15, SLC25A35, TMTC2, MTR, ABCA8, CCL4, F5, COL4A5, IL27RA, UBD, ESM1, NR5A2, PHLDA1, PSAT1, CMKLR2, DHTKD1, SPTBN2, SDF2L1, ARPP21, FASN, HAL, LY6G6C, GNAZ, WDR17, SDS, MCCC2, PITX3, SLC43A1, CHST3, PCCA, TKT, MEP1A, NXPH4, SESN1, CORO6, PLAG1, PEBP1, GPC6, VEGFD, DLK2, DLL4, PAIP2B, CASQ1, AASS, FADS3, HLF, ADAMTS20, FBP1, KLF2, CRLF1, CLEC18C, SLC34A3, TAGLN, LMNTD1, BID, PIK3C2G, MGP, ACP5, SLCO4A1, EPHX1
Column: 41598_2022_6868_MOESM3_ESM.xlsx-Sheet1-Unnamed_1
Caption: of 191 genes were differentially expressed between the HBF and LBF groups (Supplementary Table **S2**)  Supplementary Table S2

Paper: PMC8857214
